Paper: PMC7275056
Gene lists read by software from the paper's tables and supplementary files (Rummagene). Names were converted to human gene symbols, whatever the organism studied; row order is not kept.

Column: 41467_2020_16591_MOESM5_ESM.xlsx-Sheet1-Supplementary_Data_2_Association_evidence_from_the_Open_Targets_database_for_the_traits_LDL_HDL_and_TG
Caption: discovered by MTAR in the GLGC data analysis using two recently developed databases: Open Targets5**2**  Supplementary Data 2
Genes (25): ELAPOR2, ACADS, MCL1, LAIR1, STAB1, ITIH3, SIDT2, PLCB3, ZNF76, NR1H3, SHBG, MEN1, ZNF572, HLA-DQB1, CKAP5, GEMIN4, PCK2, NOTCH4, COL18A1, CREB3L1, TSGA10IP, SH2B3, MTTP, DSCAML1, PLA2G12A

Column: 41467_2020_Article_16591.nxml--Gene
Caption: in the quantile–quantile plots suggest the polygenic inheritance of the lipid traits (Supplementary Fig. **1**)  Results for the 41 genes exclusively identified by MTAR tests in the GLGC analysisMTAR-OCOL24A1MCL1ASB3|GPR75-ASB3ITIH3STAB1MTTPPLA2G12ASPARCC2C6orf10HLA-DQB1NOTCH4ZNF76KIAA1324LZNF572CKAP5CREB3L1DSCAML1MEN1NR1H3OR8U1|OR8U8PLCB3PNPLA2SIDT2TSGA10IPACADSACVRL1C12orf41CMASSH2B3DDHD1PCK2ARRDC4CFDP1BECN1GEMIN4SHBGAXLLAIR1LOC55908COL18A1
Genes (38): MTTP, ACADS, COL18A1, SH2B3, SIDT2, LAIR1, COL24A1, ZNF76, BECN1, NOTCH4, CKAP5, STAB1, ARRDC4, PLCB3, CMAS, ZNF572, PNPLA2, CREB3L1, DSCAML1, KANSL2, HLA-DQB1, C2, MCL1, SPARC, PLA2G12A, ELAPOR2, MEN1, TSGA10IP, CFDP1, NR1H3, ITIH3, GEMIN4, TSBP1, DDHD1, PCK2, SHBG, ACVRL1, AXL

Column: 41467_2020_16591_MOESM6_ESM.xlsx-Sheet1-Supplementary_Data_3_Association_evidence_from_the_STOPGAP_database_for_the_traits_LDL_HDL_and_TG
Caption: discovered by MTAR in the GLGC data analysis using two recently developed databases: Open Targets52,5**3**  Supplementary Data 3
Genes (9): ZNF76, NR1H3, LAIR1, CKAP5, ACADS, SIDT2, CREB3L1, STAB1, DSCAML1

Column: 41467_2020_16591_MOESM6_ESM.xlsx-Sheet1-Unnamed_15
Caption: discovered by MTAR in the GLGC data analysis using two recently developed databases: Open Targets52,5**3**  Supplementary Data 3
Genes (13): FANCE, LILRA3, LAIR1, MADD, C12orf43, APOA1, ILRUN, F2, ACADS, DSCAML1, STAB1, ZPR1, TAGLN
